Paper: PMC13616336
Gene lists read by software from the paper's tables and supplementary files (Rummagene). Names were converted to human gene symbols, whatever the organism studied; row order is not kept.

Column: ADVS-9999-e77703-s001.docx-0-Antibody
Genes (14): ACAA2, ACSL4, ANXA1, ANXA2, CPT1A, FTH1, GAPDH, GPX4, HAVCR1, HMOX1, LCN2, SIRT5, SLC7A11, TFRC
